Paper: PMC9640723 (part 6 of 9)
Gene lists read by software from the paper's tables and supplementary files (Rummagene). Names were converted to human gene symbols, whatever the organism studied; row order is not kept.

Column: 41467_2022_34523_MOESM11_ESM.xlsx-Breast_del_genes_conf_90-19q13_32
Caption: by tumor type (Fig. 2c, d; Supplementary Figs. 4f, g and 5a–d; Supplementary Data **9**)  Dataset 9
Genes (330): AKT1S1, EMP3, CYP2A7, ZNF226, DMWD, DBP, CLEC11A, DKKL1, SPHK2, SNRPD2, APOC2, PTOV1, GPR4, LHB, ZNF114, POLD1, GSK3A, NKPD1, BLOC1S3, ZNF224, SIGLEC9, KCNA7, TMEM145, ETHE1, NECTIN2, CD37, CTU1, SYT3, HNRNPUL1, ODAD1, POLR1G, HIF3A, MYH14, LIPE, ZNF155, CIC, IRGQ, CYTH2, COQ8B, PGLYRP1, ACP4, KLK15, PNKP, ITPKC, SACK1E, ZNF227, FLT3LG, KPTN, PPP1R15A, CCDC61, EHD2, SULT2A1, TPRX1, CNFN, RCN3, NANOS2, CCDC9, GEMIN7, PPP5C, ZNF576, CEACAM3, RPS11, ARHGAP35, ZNF221, BAX, PSG3, BSPH1, RELB, BCKDHA, SIGLEC7, CD177, ZNF233, CXCL17, CEACAM8, VASP, IGSF23, CGB5, POU2F2, RPL18, DMRTC2, NTF4, ASPDH, KLK9, NOP53, PSG7, KLK4, FUZ, MEIS3, IRF3, RRAS, ZNF230, ATP1A3, C19orf81, ZNF541, TGFB1, ALDH16A1, ZNF526, LYPD5, SULT2B1, SMG9, RPS19, NUCB1, CGB8, EGLN2, RASIP1, KLK13, MYBPC2, ZNF223, IGFL1, ZNF296, SPIB, NAPSA, BCL2L12, PRKD2, NOSIP, PIH1D1, TRPM4, MIA, TEAD2, SIX5, KLK1, FTL, CGB2, LIN7B, DMAC2, ERCC2, ZC3H4, CADM4, SIGLEC16, PSG4, SAE1, NAPA, RPL13A, PPM1N, ZNF404, CEACAM7, ZNF574, PSG5, NTN5, PLAUR, CEACAM1, CEACAM6, SPACA4, PNMA8B, NR1H2, DACT3, DMPK, SCAF1, IZUMO2, GARIN5A, KLK10, NUP62, ZNF428, IGFL3, PTGIR, AP2A1, PRR12, SNRNP70, KLK3, PPP1R13L, KCNJ14, CARD8, C19orf73, ADM5, KLK2, ZNF112, ELSPBP1, LMTK3, PHLDB3, BBC3, KLK12, SLC6A16, TRAPPC6A, KLK8, PRRG2, SRRM5, PTH2, RSPH6A, CGB7, SYMPK, CABP5, PSG9, EXOSC5, HRC, GYS1, PPP1R37, KCNC3, TOMM40, NPAS1, OPA3, MAMSTR, ZNF234, RAB4B, C5AR1, PLA2G4C, SNRPA, ZNF285, RTN2, FUT1, ERF, BCL3, TMEM143, SLC17A7, EML2, FKRP, FCGRT, APOC1, QPCTL, MARK4, AXL, DEDD2, ARHGEF1, LYPD3, MYPOP, IRGC, PSG11, VRK3, CEACAM4, KCNN4, CYP2S1, KLK5, CEACAM20, MED25, KLK6, CBLC, ZNF575, FGF21, TULP2, PNMA8A, FUT2, BICRA, PSG8, NOVA2, CEACAM5, B9D2, ZNF284, PSG2, IGFL4, DHDH, KLK7, PAFAH1B3, IZUMO1, KASH5, PPFIA3, GRIK5, CYP2A13, CEACAM21, ZNF229, IGFL2, FOXA3, FOSB, AP2S1, GRIN2D, JOSD2, BCAM, GPR32, CGB1, PVR, PSG1, SIGLECL1, STRN4, KLK14, APOC4, B3GNT8, PSG6, SIGLEC11, CYP2B6, APOE, ZNF473, HSD17B14, SLC8A2, PRR19, GNG8, TMEM91, PLEKHA4, CYP2F1, DHX34, ACTMAP, SLC1A5, LIG1, ZNF222, BCAT2, INAFM1, CCDC8, CYP2A6, CEACAM19, KLC3, XRCC1, CD33, ZNF225, CPT1C, CRX, CKM, RABAC1, RUVBL2, CLASRP, CCDC97, FBXO46, TSKS, CLPTM1, EXOC3L2, CA11, IRF2BP1, TEX101, ZNF283, GIPR, ZNF180, KDELR1, MEGF8, TBC1D17, ERICH4, LYPD4, GRWD1, ZNF45, KLK11, SHANK1, ZNF235, CD79A, SELENOW, SYNGR4, EMC10, CEACAM16, IL4I1, TMEM160, CALM3, C5AR2, ERCC1, PRMT1, ATF5, LRRC4B

Column: 41467_2022_34523_MOESM11_ESM.xlsx-Breast_del_genes_conf_90-8p23_1
Caption: by tumor type (Fig. 2c, d; Supplementary Figs. 4f, g and 5a–d; Supplementary Data **9**)  Dataset 9
Genes (21): DEFB104B, DEFB4A, FAM90A10, DEFB106B, FAM90A19, DEFB104A, SPAG11A, DEFB103B, FAM90A8, FAM90A14, DEFB103A, FAM90A7, SPAG11B, DEFB105A, DEFB107B, DEFB105B, FAM90A18, DEFB106A, DEFB109B, DEFB107A, FAM90A9

Column: 41467_2022_34523_MOESM11_ESM.xlsx-Breast_del_genes_conf_90-10q23_31
Caption: by tumor type (Fig. 2c, d; Supplementary Figs. 4f, g and 5a–d; Supplementary Data **9**)  Dataset 9
Genes (18): IFIT2, KLLN, STAMBPL1, LIPN, LIPJ, LIPK, IFIT3, PTEN, LIPF, LIPA, ATAD1, LIPM, ANKRD22, CH25H, IFIT1B, FAS, RNLS, ACTA2

Column: 41467_2022_34523_MOESM11_ESM.xlsx-Breast_del_genes_conf_90-12q13_13
Caption: by tumor type (Fig. 2c, d; Supplementary Figs. 4f, g and 5a–d; Supplementary Data **9**)  Dataset 9
Genes (276): ZNF641, NCKAP1L, DDN, ASB8, IKZF4, OR10AD1, LARP4, NABP2, TUBA1C, MCRS1, SMARCC2, LETMD1, LYLDT1, MYL6B, WNT1, CCNT1, ZBTB39, ARID2, TMPRSS12, CDK4, FIGNL2, COL2A1, NR4A1, HDAC7, SDR9C7, TUBA1A, RARG, KRT18, AGAP2, EIF4B, LACRT, COXFA4L2, ZNF740, BLOC1S1, KRT75, CNPY2, KRT72, TMEM106C, SUOX, DAZAP2, CERS5, BIN2, SPATS2, AAAS, AQP2, LRIG3, KRT74, DDIT3, HNRNPA1, STAT6, PTGES3, TROAP, MIP, TUBA1B, PYM1, ITGA5, OS9, RHEBL1, ATF7, DNAJC22, SLC39A5, HOXC9, AQP5, AVIL, INHBC, SPRYD3, ZNF385A, LALBA, COQ10A, KRT80, SARNP, DRC2, DNAJC14, PRKAG1, NCKAP5L, RAPGEF3, LRP1, SLC48A1, KRT77, NEUROD4, COX14, IGFBP6, HOXC6, ITGB7, TFCP2, KRT82, KRT8, OR8S1, RDH16, ATP23, ANP32D, IL23A, RDH5, MAP3K12, ASIC1, SLC11A2, ENDOU, FAIM2, TMBIM6, APOF, ATP5F1B, AMHR2, NFE2, OR10P1, DCD, RNF41, CSRNP2, SLC38A1, ESYT1, CSAD, FAM186A, COPZ1, ORMDL2, KRT76, PFDN5, KRT86, KRT83, FMNL3, HIGD1C, FKBP11, KRT81, BCDIN3D, SLC61A1, SMARCD1, GLS2, OR9K2, MYG1, KRT4, C1QL4, HOXC5, DCTN2, PCBP2, OR6C74, DTX3, GDF11, PRR13, OR6C4, OR10A7, DHH, CCDC184, BAZ2A, RPS26, KRT85, CALCOCO1, OR6C3, OR6C2, GTSF1, PMEL, KRT2, RAB5B, ATF1, LIMA1, KRT71, TNS2, SCAF11, LMBR1L, MUCL1, KRT7, ADCY6, KCNH3, AQP6, TMT1B, SPRYD4, ACVRL1, MYL6, HOXC10, ATG101, CS, OR6C70, SMAGP, MMP19, SHMT2, SLC38A4, INHBE, NACA, SP7, STAC3, PAN2, PPP1R1A, ACKR5, OR6C6, KRT6A, TESPA1, MBD6, HOXC8, PIP4K2C, ERBB3, H1-7, ARHGEF25, KANSL2, OR6C1, KRT5, EEF1AKMT3, TAMALIN, PRPF40B, NPFF, B4GALNT1, DGKA, SENP1, ARHGAP9, ARF3, GPD1, RPAP3, ANKRD52, RBMS2, STAT2, OR6C76, WNT10B, CBX5, SP1, NXPH4, SLC16A7, HOXC11, CTDSP2, HOXC4, SMUG1, HOXC12, TIMELESS, CYP27B1, ATP5MC2, SOAT2, GPR84, KRT6C, KIF5A, KRT3, ZC3H10, SLC4A8, PFKM, TSPAN31, GALNT6, DIP2B, KRT79, MYO1A, ESPL1, KRT6B, ANKRD33, PCED1B, RND1, KRT73, SCN8A, ACVR1B, CD63, KRT1, RPL41, TSFM, FAM186B, R3HDM2, PRIM1, PA2G4, METTL1, TMT1A, KRT84, HOXC13, PDE1B, OR6C68, CDK2, SLC38A2, CELA1, DDX23, NAB2, KRT78, NEMP1, TAC3, POU6F1, ANO6, HSD17B6, GLI1, VDR, ITGA7, OR6C75, AMIGO2, PRPH, OR6C65, RACGAP1, CACNB3, TARBP2

Column: 41467_2022_34523_MOESM11_ESM.xlsx-Breast_del_genes_conf_90-10q11_23
Caption: by tumor type (Fig. 2c, d; Supplementary Figs. 4f, g and 5a–d; Supplementary Data **9**)  Dataset 9
Genes (6): CHAT, SLC18A3, AGAP4, PARG, OGDHL, C10orf53

Column: 41467_2022_34523_MOESM11_ESM.xlsx-Breast_del_genes_conf_90-4p16_2
Caption: by tumor type (Fig. 2c, d; Supplementary Figs. 4f, g and 5a–d; Supplementary Data **9**)  Dataset 9
Genes (93): MYL5, USP17L2, SPON2, FGFR3, TMEM128, ZFYVE28, MAN2B2, RNF212, MRFAP1, ZBTB49, STK32B, RNF4, MRFAP1L1, ZNF721, NICOL1, EVC2, TBC1D14, FGFRL1, CFAP184, ADD1, MXD4, ACOX3, HAUS3, UVSSA, HTRA3, SLC75A1, SLC2A9, JAKMIP1, AFAP1, PPP2R2C, ASPNAT, ZNF718, WFS1, POLN, TNIP2, MSX1, ATP5ME, ZNF141, PCGF3, NELFA, PIGG, BLOC1S4, TADA2B, IDUA, FAM53A, CTBP1, TMEM175, ZNF595, DEFB131A, MAEA, GRK4, PSAPL1, DRD5, HMX1, HGFAC, OTOP1, CRMP1, LYAR, NOP14, TACC3, KIAA0232, SH3TC1, S100P, GAK, CPLX1, GPR78, USP17L5, CPZ, DOK7, SORCS2, SLBP, ADRA2C, RGS12, DGKQ, NSG1, SLC26A1, LETM1, CYTL1, STX18, NSD2, MSANTD1, ABLIM2, PDE6B, FAM193A, TMEM129, LRPAP1, SLC49A3, GRPEL1, HTT, EVC, TRMT44, SH3BP2, ZNF732

Column: 41467_2022_34523_MOESM11_ESM.xlsx-Breast_del_genes_conf_90-5q35_3
Caption: by tumor type (Fig. 2c, d; Supplementary Figs. 4f, g and 5a–d; Supplementary Data **9**)  Dataset 9
Genes (47): RACK1, ZNF354B, NHP2, BTNL9, N4BP3, MAPK9, ZFP2, GFPT2, HNRNPH1, ZNF354A, CBY3, GMCL2, OR4F29, TRIM7, ZNF454, OR2V2, CLK4, SQSTM1, ZNF879, TBC1D9B, LTC4S, BTNL8, FLT4, RNF130, TRIM52, HNRNPAB, BTNL3, PHYKPL, CANX, OR4F3, OR4F16, RMND5B, MGAT1, ZFP62, CNOT6, MGAT4B, ZNF354C, RASGEF1C, COL23A1, OR2Y1, RUFY1, SCGB3A1, MAML1, ADAMTS2, MRNIP, GRM6, TRIM41

Column: 41467_2022_34523_MOESM11_ESM.xlsx-Breast_del_genes_conf_90-7q34
Caption: by tumor type (Fig. 2c, d; Supplementary Figs. 4f, g and 5a–d; Supplementary Data **9**)  Dataset 9
Genes (181): BRAF, MRPS33, IFT56, PLXNA4, TMEM176B, TMEM176A, OR9A2, CREB3L2, ADCK2, TMEM213, ARHGEF35, AKR1B1, LMBR1, DGKI, LUC7L2, GIMAP8, GSTK1, STMP1, PIP, PRSS2, EZH2, SOFU1, MGAM, TCAF1, TAS2R60, EXOC4, ASB10, RHEB, STRA8, DNAJB6, TBXAS1, ZNF786, GIMAP1-GIMAP5, KDM7A, DENND2A, OR2A2, ZNF467, SLC37A3, NUB1, LRRC61, HTR5A, GIMAP7, TRIM24, GBX1, AGK, WDR91, KCNH2, SMARCD3, CHCHD3, PRSS37, MTPN, ZNF282, GALNTL5, GALNT11, PRSS1, XRCC2, OR6B1, TRPV5, FAM131B, NUP205, AGBL3, TAS2R39, ZNF746, PDIA4, ZNF425, CALD1, ZYX, KMT2C, REPIN1, PARP12, SLC35B4, NOS3, SVOPL, WDR86, CDK5, DYNC2I1, ABCB8, AKR1D1, ACTR3C, GIMAP6, GIMAP5, CNTNAP2, CNPY1, NOBOX, OR2A1, ATG9B, ATP6V0A4, CLEC5A, OR9A4, CLEC2L, SSBP1, VIPR2, TRPV6, HIPK2, WEE2, SHH, NOM1, EPHA1, PAXIP1, LRGUK, AGAP3, RNF32, MNX1, FASTK, CTAGE15, OR2F2, SLC13A4, TMEM140, OR2A42, ZC3HAV1, TAS2R5, AKR1B10, GIMAP2, KEL, UBN2, LOC728743, ASIC3, ZC3HAV1L, ZNF777, CTAGE4, GIMAP4, PTN, ZNF862, CUL1, SLC4A2, ACTR3B, ZNF783, MKRN1, DENND11, NDUFB2, RAB19, TPK1, ESYT2, ARHGEF5, BPGM, TAS2R38, EN2, TAS2R41, RBM33, OR2A12, AKR1B15, EPHB6, OR2F1, OR2A14, TCAF2, UBE3C, INSIG1, CNOT4, OR2A25, CHRM2, ABCF2, ZNF398, KIAA1549, PTPRN2, TMEM139, ATP6V0E2, ZNF775, TAS2R40, GIMAP1, KLRG2, DPP6, CRYGN, TAS2R3, CLCN1, FAM180A, OR6V1, CYREN, PRSS58, CASP2, TAS2R4, KRABD3, C7orf33, CHPF2, ZNF212, CTAGE6, NCAPG2, PRKAG2, OR2A5, OR2A7, RARRES2, TMUB1

Column: 41467_2022_34523_MOESM11_ESM.xlsx-Breast_del_genes_conf_90-9q34_11
Caption: by tumor type (Fig. 2c, d; Supplementary Figs. 4f, g and 5a–d; Supplementary Data **9**)  Dataset 9
Genes (342): QRFP, CDK9, PKN3, TOR1B, DNM1, ECPAS, EEIG1, PHF19, LCN8, PTGES2, ARPC5L, TRAF1, GOLGA2, TLR4, WHRN, ACTL7B, EPB41L4B, LMX1B, UAP1L1, ZMYND19, DPH7, PDCL, NUP214, PNPLA7, ST6GALNAC4, FUT7, HSPA5, RPL7A, NOTCH1, TTLL11, NSMF, OR1J1, SWI5, ZFP37, TRIM32, NUP188, CRAT, QSOX2, GAPVD1, GPR107, KYAT1, NIBAN2, TNFSF8, LCN6, EXOSC2, KCNT1, PTGR1, LHX6, CRB2, RALGDS, ZNF483, OBP2A, TTF1, DDX31, C9orf43, UBAC1, ENTPD8, SET, CERCAM, WDR38, GARNL3, C8G, PAEP, ZNF883, ENDOG, RNF183, NDUFA8, SPTAN1, OR1Q1, ABL1, C9orf78, CCDC183, FPGS, STKLD1, NELFB, MYMK, CDK5RAP2, RC3H2, LCN1, DOLPP1, SEC16A, FCN2, TMEM250, POLE3, PPP1R26, MORN5, PALM2AKAP2, ATP6V1G1, RPL35, TRUB2, KIF12, CARD9, SLC25A25, OR1N1, STOM, KIAA1958, TRAF2, CEL, ADAMTS13, INPP5E, REXO4, SLC34A3, LRSAM1, DIPK1B, MRRF, ZBTB34, SNX30, MUSK, LRRC8A, COQ4, OR5C1, LCN15, SUSD1, SNAPC4, DPP7, DNLZ, TNC, LCN9, RGS3, FKBP15, ENG, GSN, LCNL1, HDHD3, ARRDC1, CAMSAP1, ASTN2, PRRC2B, BBLN, SURF6, OBP2B, RABGAP1, PPP6C, TOR4A, SLC2A8, NTMT1, RAPGEF1, AK1, GNG10, WDR5, GLT6D1, AIF1L, MVB12B, NR6A1, FRRS1L, ENTPD2, ZDHHC12, AGPAT2, BRD3OS, SH2D3C, NAIF1, ODF2, RALGPS1, CFAP77, FUBP3, POMT1, OR1N2, C9orf152, PTRH1, SURF4, ABO, TSC1, LCN2, TUBB4B, PAXX, CNTRL, WDR31, OR1L8, NACC2, ALAD, DAB2IP, FNBP1, GOLGA1, GRIN1, ZBTB43, LCN10, STRBP, PTGES, OR2K2, MED27, FCN1, ASS1, HSDL2, CYSRT1, PSMD5, NTNG2, AMBP, ASB6, MAPKAP1, TMEM245, OR1L4, TNFSF15, DNAJC25, GTF3C5, PAPPA, RNF224, DOLK, GPSM1, SHOC1, TOR2A, OR1J2, UGCG, CLIC3, ORM1, VAV2, PSMB7, AK8, LPAR1, STXBP1, NDOR1, PTPA, SURF2, ORM2, EDF1, DBH, RAB14, SH3GLB2, CACFD1, ABCA2, PIP5KL1, COL27A1, SLC2A6, ACTL7A, PTGS1, DENND1A, PHYHD1, BARHL1, RPL12, OLFM1, PTPN3, OR1J4, PTBP3, SETX, CIMIP2A, SPOUT1, USP20, FAM163B, LRRC26, RXRA, OR1B1, OR1L1, COL5A1, TMEM141, GPR21, SLC31A2, GFI1B, ABITRAM, MIGA2, PTGDS, EHMT1, PBX3, LHX2, TBC1D13, BRD3, C5, MAMDC4, GGTA1, ADGRD2, LCN12, MED22, NEK6, ZBTB26, AKNA, TPRN, FBXW5, ANGPTL2, SARDH, GLE1, SOHLH1, ENTR1, NOXA1, TOR1A, NR5A1, CTNNAL1, SSNA1, PLPP7, RABEPK, SLC31A1, FBXW2, MRPL41, STPG3, CACNA1B, ZER1, NPDC1, SCAI, PRRX2, INIP, SVEP1, ST6GALNAC6, MRPS2, CFAP157, EXD3, OR1L3, RABL6, ANAPC2, FAM78A, TXNDC8, NCS1, TMEM268, PIERCE1, PRDM12, SPACA9, UCK1, URM1, BSPRY, GBGT1, PRPF4, SURF1, PMPCA, DNAJC25-GNG10, TTC16, DYNC2I2, MEGF9, ZBTB6, GTF3C4, TXN, SLC27A4, OR1L6, LAMC3, CIZ1, LHX3, DPM2, OLFML2A, NRARP, ELP1, EGFL7, C9orf50, IER5L, CDC26, SAPCD2, PHPT1, FIBCD1, ADAMTSL2, RNF208, AJM1, TMEM203, ZNF618, SLC46A2, ZNF79, RBM18, MAN1B1, OR1K1

Column: 41467_2022_34523_MOESM11_ESM.xlsx-Breast_del_genes_conf_90-19q13_42
Caption: by tumor type (Fig. 2c, d; Supplementary Figs. 4f, g and 5a–d; Supplementary Data **9**)  Dataset 9
Genes (5): LILRA6, MBOAT7, TSEN34, RPS9, LILRB3

Column: 41467_2022_34523_MOESM11_ESM.xlsx-Breast_del_genes_conf_90-15q21_1
Caption: by tumor type (Fig. 2c, d; Supplementary Figs. 4f, g and 5a–d; Supplementary Data **9**)  Dataset 9
Genes (220): MGA, SERINC4, SLC27A2, FOXB1, EID1, LDHAL6B, ATOSA, FMN1, SCG3, GJD2, TERB2, TMEM87A, SLC30A4, MAP1A, B2M, SLC12A1, ZFYVE19, GOLM2, DLL4, TTBK2, DNAAF4, JMJD7, TP53BP1, ZNF770, DMXL2, TSLIG3B, CGNL1, BCL2L10, SLC12A6, CKMT1A, USP50, TRPM7, AQR, MYO5C, TRPM1, PRTG, PPIP5K1, MYZAP, USP8, GREM1, AFG2B, LEO1, JMJD7-PLA2G4B, GOLGA8B, MYO5A, PDIA3, TIPE3, AQP9, EHD4, HDC, DUOXA2, CHRNA7, ACTC1, OIP5, MAPK6, EMC7, CEP152, GATM, MINDY2, SECISBP2L, MYO1E, TUBGCP4, LYSMD2, CHRM5, GCNT3, NDUFAF1, GPR176, ELL3, MAPKBP1, ZNF280D, RPUSD2, MYEF2, PLA2G4E, MEIS2, TYRO3, DUT, ARHGAP11A, DUOX2, PLCB2, SPG11, LCMT2, GOLGA8A, PYGO1, NUSAP1, PPP1R14D, RPAP1, UNC13C, GLDN, GANC, CTXN2, TRIM69, ITPKA, ANKRD63, HYPK, FBN1, RAB27A, CCDC32, BUB1B, DPH6, ATP8B4, FRMD5, TGM5, DUOX1, GCOM1, PLA2G4F, MAPDA, CCDC9B, EIF2AK4, RTF1, ONECUT1, SPRED1, DUOXA1, CKMT1B, STRC, SLC24A5, RNF111, PIGB, VPS18, RMDN3, BMF, CDIN1, SORD, SEMA6D, BNIP2, RAD51, TMOD2, EXD1, KLF13, EMC4, CATSPER2, NUTM1, VPS39, SPINT1, SRP14, EPB42, PAK6, PLA2G4D, FAN1, NOP10, UBR1, TEX9, SHF, COPS2, PATL2, SLTM, ZNF106, ANXA2, ZSCAN29, THBS1, SNAP23, STARD9, GABPB1, HAUS2, LPCAT4, RASGRP1, CTDSPL2, FAM227B, SLC28A2, GNB5, INO80, BLOC1S6, SQOR, SCG5, CDAN1, FSIP1, TGM7, PGBD4, POLR2M, TMCO5A, SHC4, CCNDBP1, RSL24D1, AVEN, MNS1, WDR76, CAPN3, FGF7, C15orf62, SERF2, DISP2, ARPP19, LIPC, FAM81A, AP4E1, DTWD1, SPTBN5, EIF3J, TMEM62, SPPL2A, OTUD7A, RFX7, MFAP1, WDR72, PLA2G4B, CCNB2, TCF12, DNAJC17, GTF2A2, NEDD4, TMOD3, PHGR1, MTMR10, RHOV, GCHFR, IVD, CHST14, COXFA4L3, LRRC57, KNSTRN, CCPG1, BAHD1, RYR3, LTK, ALDH1A2, KATNBL1, KNL1, ADAM10, CYP19A1, GALK2, CHAC1

Column: 41467_2022_34523_MOESM11_ESM.xlsx-Breast_del_genes_conf_90-8q24_3
Caption: by tumor type (Fig. 2c, d; Supplementary Figs. 4f, g and 5a–d; Supplementary Data **9**)  Dataset 9
Genes (624): POU5F1B, PARP10, LOXL2, CLVS1, PENK, TMEM74, MTSS1, FAM90A7, ADAM7, LPL, RMDN1, CHMP7, C8orf34, RHOBTB2, CIBAR1, EBAG9, FGL1, NDUFB9, DLC1, LYPLA1, PINX1, NEIL2, DEFB130A, NCALD, SLC35G5, TMEM67, TUSC3, SDR16C5, ZNF395, COL22A1, NEFL, C8orf82, CSMD3, CNGB3, LRRC69, MICU3, FBXO32, PLAG1, MATN2, EXT1, IKBKB, E2F5, CYP7B1, SQLE, RIMS2, ZNF705G, NKX2-6, ADAM32, LRATD2, NPBWR1, CHRAC1, HTRA4, DEFB107B, PTK2, GOLGA7, RNF139, RNF122, USP17L2, ARHGAP39, TTPA, FSBP, TACC1, PABPC1, EMC2, CLDN23, BOP1, IL7, SLC18A1, BRF2, RUNX1T1, ATP6V0D2, SCARA5, VCPIP1, CCDC166, NSMCE2, KCNB2, AZIN1, CCNE2, NBN, PHF20L1, FAM90A9, SNAI2, KIFC2, FZD6, DEFB136, SLC39A4, CRH, MED30, TPD52, CA2, ZBTB10, SACK1H, NDUFAF6, GFRA2, ZHX1, SCX, SLC7A13, WDR97, C8orf44-SGK3, INTS9, PTP4A3, SNTG1, NAPRT, DEFB106B, DUSP4, TMEM70, FGF17, VXN, ADCK5, NAT1, ZNF706, DEPTOR, TSPYL5, KCTD9, DENND3, PPP3CC, ZNF707, MTERF3, CNBD1, WWP1, CYP11B1, DEFB135, ADGRA2, JRK, SARAF, ZNF16, UBXN8, TRAPPC9, TNKS, TATDN1, TOX, DOCK5, POLR3D, ATP6V1H, ZHX2, CLU, UQCRB, GML, XKR4, ZFAT, ADAM9, WRN, EPPK1, ZNF696, UNC5D, TMEM71, CYRIB, OPLAH, PKHD1L1, PMP2, PDGFRL, RNF19A, GFUS, MSRA, CPNE3, BNIP3L, GPT, PBK, FAM135B, LAPTM4B, KCNQ3, MROH6, ZNF7, NRG1, ANK1, CSPP1, TAF2, ZDHHC2, SOX17, DEFB4B, GNRH1, GGH, UBR5, TCF24, CNOT7, NSMAF, LY6E, NUDCD1, LYN, POTEA, MTMR9, TCIM, GPIHBP1, LYNX1, TSNARE1, SCRIB, MCMDC2, ENPP2, IDO1, HEY1, ODF1, SNX16, ZNF623, PLAT, CHD7, THEM6, NTAQ1, PREX2, PPP2R2A, STMN2, MAF1, ZFHX4, RSPO2, ZNF251, GDF6, COX6C, EXOSC4, ARFGEF1, CHMP4C, RPS20, VPS37A, ZNF517, GRHL2, SLA, FAM90A10, DCAF13, CTHRC1, TM2D2, IMPA1, DEFB104A, PLEC, CPSF1, PTDSS1, CDCA2, HSF1, ARC, DPY19L4, C8orf48, SFTPC, EXTL3, UBE2W, TEX15, TP53INP1, CA13, TTI2, MBOAT4, DNAJC5B, RDH10, KLF10, SACK1A, PPP1R16A, KCNU1, SNTB1, ST3GAL1, TRPS1, PTK2B, YWHAZ, VPS13B, PNOC, ZNF703, SYBU, EIF4EBP1, PYCR3, CA3, HAS2, C8orf58, ERLIN2, BIN3, TRIQK, OPRK1, FAM90A19, SDC2, TNFRSF10C, PRDM14, NKX3-1, TRIM55, RHPN1, GPR20, BAALC, MYBL1, FNTA, LONRF1, SLCO5A1, COLEC10, CHRNA2, EIF3H, DSCC1, SMIM19, NAT2, RPL8, KHDRBS3, SH2D4A, LY6D, ASH2L, EGR3, CCN4, XPO7, XKR6, PCMTD1, LGI3, ZNF704, RNF170, ESRP1, MYC, PIP4P2, PSD3, CATSPERQ, GPAA1, OXR1, ZC3H3, LY6K, FBXO43, ASAH1, TOP1MT, XKR9, RBIS, DCTN6, CYP11B2, MSC, PPP1R3B, DEFB134, DEFB105B, MROH1, ZFAND1, LYPD2, GATA4, CYC1, SLC33A2, MOS, FABP12, C8orf74, SLC10A5, ENY2, LACTB2, FAM167A, CHCHD7, CEBPD, ADRA1A, GSR, GINS4, DEFB109B, SLC30A8, SLC7A2, DKK4, NCOA2, FAM90A18, REEP4, BPNT2, RIDA, GSDMD, TRPA1, ELP3, GSDMC, CYP7A1, MTBP, KCNK9, RAD21, COL14A1, THAP1, RAB2A, RB1CC1, FABP5, FAM90A14, SLC25A32, FAM91A1, PNMA2, RRM2B, KLHL38, CTSB, INTS8, DGAT1, ASPH, RALYL, POMK, PPDPFL, NRBP2, ADCY8, PUF60, SULF1, EFR3A, ATP6V1B2, TNFRSF10D, ATAD2, MTDH, RAB11FIP1, NUGGC, GOT1L1, VDAC3, SLC25A37, TRHR, TMEM68, FBXL6, SNX31, NSD3, KCNS2, TCEA1, POP1, KCNV1, FABP9, DOK2, SPAG1, HGH1, CHRNB3, MTUS1, SDCBP, ERI1, MAK16, DEFB103A, BMP1, RBPMS, ANXA13, STMN4, NIPAL2, ADAM18, TMEM65, FHIP2B, AARD, ESCO2, DECR1, RPL7, C8orf33, DDHD2, OC90, ZFTRAF1, MCM4, ANKRD46, MRPL15, ERICH5, LZTS1, FDFT1, DNAAF11, PLPP5, DEFB104B, PDLIM2, SCRT1, SLC52A2, ZC2HC1A, POLR2K, FZD3, MAL2, NECAB1, R3HCC1, C8orf76, CRISPLD1, PPP2CB, SAMD12, PLEKHA2, TONSL, PURG, RIPK2, ADGRB1, CCAR2, SBSPON, SCARA3, HMBOX1, SHARPIN, DEFB4A, NDRG1, PI15, BLK, FAM110B, FBXO16, PRKDC, SGCZ, LRRCC1, CLXN, DCSTAMP, STAU2, DPYSL2, MMP16, ADRB3, CHRNA6, BAG4, SLURP1, RGS22, FAM86B2, AP3M2, PRSS55, CPA6, ZFPM2, ZMAT4, TBC1D31, PLEKHF2, DMTN, TNFRSF11B, LETM2, TGS1, RPL30, JPH1, PLPBP, NPM2, RRS1, PIWIL2, PDP1, UBE2V2, DEFB105A, SOX7, ATP6V1C1, RP1, MRPL13, OTUD6B, CALB1, ABRA, BHLHE22, ADAM28, INTS10, RP1L1, TMEM64, HGSNAT, KIF13B, POLB, TERF1, EYA1, PHYHIP, LRRC14, TNFRSF10B, ST18, DUSP26, TYW2, ADHFE1, DEFB107A, ZFP41, SLC20A2, HHLA1, ADAM2, SLC45A4, SLC39A14, STK3, TRAM1, WASHC5, TG, TRIB1, FAM86B1, DEFB106A, CFAP418, LSM1, PAG1, RECQL4, GEM, SGK3, TIGD5, PEX2, OSR2, RAD54B, UTP23, STAR, EBF2, POFUT3, CDH17, FAM90A8, COMMD5, CA1, ZNF705D, VPS28, NKX6-3, LY6H, ZNF572, MRPS28, ASAP1, PXDNL, MTMR7, PEBP4, GTF2E2, TRIM35, UBXN2B, NKAIN3, SORBS3, FGF20, DERL1, DCAF4L2, LY96, NEFM, PKIA, FOXH1, TNFRSF10A, YTHDF3, PSKH2, GPAT4, ANGPT1, STC1, ZNF34, SPAG11A, ZNF250, MAPK15, ALKAL1, IDO2, CA8, SPIDR, NUDT18, FGFR1, GLI4, SPATC1, HOOK3, SLC26A7, CSGALNACT1, FER1L6, MAFA, HNF4G, LRRC24, LEPROTL1, RBM12B, COPS5, VIRMA, PSCA, EEF1D, OSGIN2, SFRP1, EPHX2, ADAMDEC1, ARMC1, PRAG1, RGS20, AGO2, TRMT9B, PDE7A, DPYS, KAT6A, DEFB103B, ELOC, EIF3E, CPQ, PCM1, CCDC25, GRINA, ENTPD4, SPAG11B, PPP1R42, MSR1, MTFR1, GDAP1, HR, FABP4, LRP12, MFHAS1

Column: 41467_2022_34523_MOESM11_ESM.xlsx-Breast_del_genes_conf_90-18q23
Caption: by tumor type (Fig. 2c, d; Supplementary Figs. 4f, g and 5a–d; Supplementary Data **9**)  Dataset 9
Genes (11): ADNP2, ATP9B, SALL3, PARD6G, HSBP1L1, CTDP1, TXNL4A, NFATC1, RBFA, SLC66A2, KCNG2

Column: 41467_2022_34523_MOESM11_ESM.xlsx-Breast_del_genes_conf_90-5q31_1
Caption: by tumor type (Fig. 2c, d; Supplementary Figs. 4f, g and 5a–d; Supplementary Data **9**)  Dataset 9
Genes (578): SH3TC2, UBLCP1, AP3S1, DNAJC18, BHMT2, SKIC3, PPP2CA, TIGD6, AFAP1L1, RGMB, KIF2A, PCDHGA4, SPRY4, FABP6, AP3B1, SGCD, UQCRQ, APBB3, GCNT4, TNIP1, KGD4, TBCA, BDP1, PCDHB16, RGS7BP, GALNT10, NREP, LRRTM2, PCDH12, NRG2, KIF20A, EBF1, FBXO38, ATG12, LARS1, GARIN3, CERT1, IRGM, DEPDC1B, AFF4, KIF4B, MYOZ3, ITGA1, NUDCD2, SLC23A1, BRD8, NDUFAF2, PCDHGB3, FTMT, DCP2, ACSL6, DHX29, CATSPER3, TICAM2, RBM27, GRXCR2, C5orf52, PRRC1, SERINC5, ARHGEF37, HMGCR, C5orf15, UBE2D2, KIF3A, WDR41, SNX18, TENT2, SLC25A2, F2R, PCDHA4, ANKRD31, MCCC2, ARB2A, PCDHGA2, IRF1, HEXB, CDKL3, C1QTNF2, PTCD2, SPZ1, HOMER1, HAVCR1, HMGXB3, KLHL3, WNT8A, ERAP1, RNF145, PGGT1B, IPO11, FAM114A2, ERCC8, TTC1, SLC36A2, MACROH2A1, SLC25A46, PCDHGA1, PCDHGA5, COX7C, WDR36, CCNJL, PCDHA5, RAPGEF6, C5orf46, NR2F1, SAP30L, CWC27, ARHGAP26, ANKHD1-EIF4EBP3, PCDHGB2, PCDHA11, SLC27A6, HAVCR2, SHISAL2B, MYOT, CNOT8, NMUR2, CSNK1A1, LHFPL2, SNCAIP, SLC36A3, SKP1, SEMA6A, FBN2, CHSY3, PCDHA8, CSF1R, VCAN, CDX1, NDST1, CCNG1, RIOK2, EGR1, G3BP1, STK32A, ANKRD34B, CDO1, FSTL4, GDF9, DIMT1, KIAA0825, TRIM36, ADAMTS6, PCDHGC5, MAST4, PITX1, PCDHGA8, SPMIP10, PCDHB6, PDLIM4, ZNF474, AGGF1, PCDHB14, DMXL1, COMMD10, CENPH, PCDHGC4, SLC38A9, PCDHB7, TGFBI, SLC22A4, CCDC69, PCDHB15, CAMLG, PHAX, GABRG2, SLC30A5, PCDHB3, IL13, MCTP1, TIMD4, PDE4D, GPX8, ENC1, LEAP2, MRPS30, PCDHB13, PAIP2, RPS14, ZCCHC10, FCHO2, NUDT12, DCANP1, LRRC70, PCDHGA3, GFM2, SIL1, ANKRD55, TNPO1, IK, MAP3K1, IL6ST, ADRB2, MEF2C, CETN3, HSPA4, PCDHGB7, ERAP2, SCAMP1, CTNNA1, FAM151B, POLK, ITK, FAM170A, MBLAC2, SRP19, PCDHB1, HSPB3, ATG10, CD180, ZNF608, P4HA2, PKD2L2, SPINK14, SLF1, F2RL1, FGF10, SLC25A48, LYRM7, CAST, PPP1R2B, DHFR, GTF2H2C_2, SPINK1, THG1L, UTP15, FAM81B, SV2C, PPIP5K2, WDR55, ANXA6, GAPT, PPWD1, CEP120, PCDHA7, CAMK2A, ADAM19, STING1, RHOBTB3, POU5F2, CXXC5, LNPEP, CAMK4, ARRDC3, XTBD1, OCLN, GPX3, TMEM167A, DELE1, TCF7, ELL2, PJA2, CSNK1G3, JAKMIP2, TAF9, FCHSD1, PCDHB8, TMCO6, ST8SIA4, CCDC112, FST, CYFIP2, NME5, EDIL3, MED7, PLAC8L1, SLC4A9, NDUFS4, HARS1, ZNF300, RFESD, ARHGEF28, CKMT2, GRIA1, SGTB, CRHBP, PCYOX1L, PIK3R1, ELOVL7, ABLIM3, SLC35A4, SMN2, SLCO6A1, CHD1, KCTD16, SPINK6, FAM174A, REEP5, LOX, SMN1, TMEM171, GZMK, FGF1, NAIP, GFRA3, ESM1, SLC36A1, PCSK1, FAM13B, C5orf24, TCOF1, PCDHB2, PSD2, LSM11, PCDHGB1, LMNB1, CDC25C, SLC22A5, PARP8, NIPAL4, PCDHGA6, MTX3, SMAD5, HAND1, PDE6A, PURA, IGIP, DDX4, PCDHB9, TXNDC15, SERF1B, MATR3, SNX24, SPOCK1, PDGFRB, TMED7-TICAM2, FEM1C, WWC1, GLRX, SOWAHA, IL4, SLCO4C1, GTF2H2, CTXN3, ATP10B, PFDN1, UBE2B, FAXDC2, RAB3C, GIN1, PPP2R2B, GM2A, NNT, CDC20B, ZSWIM6, HSD17B4, SPATA24, TRPC7, RAD50, ARSB, PDE8B, TSLP, EFNA5, YIPF5, DIAPH1, ANKHD1, RBM22, SAR1B, POLR3G, PAM, PCDHB10, IL17B, MCC, HMMR, NLN, ARL15, DDX46, VDAC1, RASGRF2, HDAC3, ISL1, LECT2, CCDC125, IL12B, PCDHA2, S100Z, GABRA1, RNF14, ARSI, IL31RA, JADE2, PPARGC1B, HTR1A, CYSTM1, HAPLN1, SLU7, CCNB1, ACTBL2, SH3RF2, JMY, TMEM232, CCNO, HBEGF, ANKRA2, TMEM161B, C5orf63, CLINT1, ZMAT2, IQGAP2, XRCC4, ZNF366, TSSK1B, PCDHB4, PRR16, GLRA1, ALDH7A1, PPIC, MAN2A1, ARAP3, PCDHA13, SPINK5, HARS2, EPB41L4A, IL3, PCDHB5, PCDHGB6, TCERG1, PCDHGA9, LVRN, CSF2, PCDHGA7, ADGRV1, MAT2B, GPR151, PCDHGB4, PCDHB12, SRA1, EIF4EBP3, GABRB2, MZB1, FER, GTF2H2C, GZMA, PRDM6, FNIP1, GNPDA1, NDFIP1, SMIM3, PCBD2, DMGDH, ZBED3, THBS4, ACOT12, MRPL22, LIX1, HINT1, GRPEL2, SLC6A7, MFAP3, CCNH, POU4F3, PCDHGA10, POC5, PROB1, TMED7, ZBED8, CDK7, ITGA2, FOXD1, RELL2, LARP1, PCDHA3, OTP, RNF180, NR3C1, GPBP1, ISOC1, GPR150, LYSMD3, CXCL14, PLK2, MAP1B, NEUROG1, MACIR, TENM2, RASA1, FAT2, SPARC, SLC12A2, CD14, SPATA9, SSBP2, CDC42SE2, HSPA9, SNX2, SYNPO, PAIP1, IL9, PCDHAC2, SREK1IP1, ATOX1, DPYSL3, REEP2, SETD9, GEMIN5, SMIM15, RAD17, TRIM23, SPINK9, PCDHA12, BTF3, CARTPT, ECSCR, PCDH1, PTTG1, TAF7, FAM53C, SRFBP1, SPINK7, SPINK13, IL5, MTREX, HNRNPA0, PCDHGC3, RPS23, NDUFA2, STARD4, BHMT, SCGB3A2, MCIDAS, PCDHB11, SERF1A, SLC26A2, ARSK, PELO, TRAPPC13, SOX30, PCDHA10, GRAMD2B, PCDHA9, FNDC9, KDM3B, KCNN2, PLPP1, PCDHGA11, EMB, MSH3, MIER3, ZCCHC9, ETF1, ERBIN, SHROOM1, ZFYVE16, YTHDC2, PCDHAC1, HCN1, MRPS27, PRELID2, MEGF10, NSA2, DCTN4, PWWP2A, CENPK, ADRA1B, FAM169A, SREK1, APC, TMEM174, PCDHA6, CD74, MOCS2, PCDHA1, F2RL2, TNFAIP8, TIFAB, GABRA6, FBXL17, DND1, MARVELD2, PCDHGA12, HMHB1, PCDHGB5, DTWD2, CMYA5, HTR4, CDC23, CCNI2, ADAMTS19, SEC24A
